Gene lists read by software from the paper's tables and supplementary files (Rummagene). Names were converted to human gene symbols, whatever the organism studied; row order is not kept.

Genes (7): H2AZ1, CAT, GPX4, YWHAZ, SOD2, GPX1, SOD1
Column: genes-13-00142.nxml--Gene_Symbol
Caption: as described previously [38]. The primer sequences used for qPCR analysis are specified in **Table 1**  Primer sequencesSOD1SOD2CATGPX1GPX4YWHAZH2AFZ

Paper: PMC8774721
